Paper: PMC9127312
Source: Rummagene, which extracts columns of genes from supplementary tables. Genes are given as human symbols even where the study used another organism, and not in the table's order.

Column: fcell-10-906453.nxml--Human_Disease
Caption: To date, 13 types of NCLs have been clinically characterized (**Table 1**)  A list of genes associated with various forms of CLN. Please add a reference columnCLN1CLN2CLN3CLN4CLN5CLN6CLN7CLN8CLN10CLN11CLN12CLN13CLN14
Genes (13): ATP13A2 CLN3 CLN5 CLN6 CLN8 CTSD CTSF DNAJC5 GRN KCTD7 MFSD8 PPT1 TPP1
